Paper: PMC9699401
Source: Rummagene, which extracts columns of genes from supplementary tables. Genes are given as human symbols even where the study used another organism, and not in the table's order.

Column: molecules-27-07865.pdf-1-Unnamed_0
Genes (6): PMAIP1, DDIT3, BBC3, ATF4, JUN, FOS
